Paper: PMC10265985 (part 25 of 28)
Gene lists read by software from the paper's tables and supplementary files (Rummagene). Names were converted to human gene symbols, whatever the organism studied; row order is not kept.

Column: pnas.2300052120.sd14.xlsx-Neu_NRGN-GeneId
Caption: Dataset S14 (XLSX)  Click here for additional data file
Genes (2089): TNNT2, SPTLC2, RNFT2, CCNYL1, MYRIP, MAPRE3, VDAC2, DNAJA2, BTF3L4, PTGR1, CFL1, SMNDC1, B4GALT6, GPBP1L1, CEBPB, ABCF2, SGSM2, SLC36A1, PYGB, EWSR1, TXN, KLF13, ELAVL2, RAB5IF, CYB5B, GLO1, AP3D1, ARL4C, LINGO2, KAT6A, PSMB2, BCL11A, KBTBD3, ILKAP, MT3, PEX5L, TBC1D32, PTPRE, LAMB1, TRIM9, CREBRF, LRRTM4, RLF, ZFPM2, STMN1, B3GALNT1, ING2, SLIT3, CYSTM1, CBX1, HIF1A, KBTBD11, HGSNAT, RAPGEF2, NAA10, DYNC2I1, CHML, EMC2, TMEM59, PTPN4, FMN1, GBF1, TUBGCP5, SPAG9, LY6E, TCEAL2, PPID, FAM124A, PKN2, TSG101, CNEP1R1, TNPO1, IFFO1, CS, TRAPPC13, ATP8A2, NAPB, ZDHHC14, CNTN3, MED23, TPD52L2, CAMKMT, RPAP3, USP7, C2CD2, SMIM19, TBC1D14, TYRO3, ZNRF1, NR1D2, PDE4D, TMEM151B, NOMO1, AKAP12, NUP58, HMOX2, DLGAP2, ARHGEF25, ZNF146, PRUNE2, UTP23, MLLT11, PALM2AKAP2, MAP1S, UBA5, EFCAB11, NEBL, AACS, SPATA6L, ADAM23, PPDPF, CALD1, KPNA1, SLC71A1, CPLX1, GAPDH, ZNF711, POGLUT1, CACNA1E, RNF220, ANO3, BANF1, FBXO28, DEMA1, ZNF226, ERCC6L2, ANKRD17, POLR2H, CHD5, PHKG2, USP33, ACTR2, HNRNPC, RBMS3, ZCCHC14, BASP1, IQCJ-SCHIP1, TMED10, CXXC5, NTM, FANCL, AKAP9, CEP120, KIAA1143, GPR176, USP9Y, BAIAP2, STAT2, RPS12, NR3C2, FRMD5, PRPF19, TOLLIP, MAP4, RUFY1, CTDNEP1, RBM22, SMARCC1, FBXO11, QKI, SSNA1, XPC, UBAP2, SOCS6, FBXO45, MRPS34, MPP1, EXOSC3, GULP1, PRELID1, DCPH1, MCFD2, ARB2A, TMBIM4, ATP13A3, ANKS1A, COMMD7, SEMA6B, CDKL2, GABBR1, RAD17, HNRNPU, NDUFA10, TPT1, JAK1, ADAM32, RAP1B, SEC22C, ZNF507, BLZF1, IGF1R, NSUN3, SAP18, ZRANB1, EPDR1, RPS28, BRINP2, MRPL33, BTF3, RASGRF2, LDHA, CSTB, ZMYND11, ITM2B, RAB15, SLC25A5, PAK2, SAP30, VPS36, MINPP1, ANKRD13C, MXI1, DRP2, CHGB, GOT1, CYRIB, SYT2, USP16, RFFL, DEK, KIF1A, DISP2, PSMB7, ROBO2, RABL2B, ARHGDIG, NME7, ZNF511, FNTA, MAP2K5, MTM1, COX5A, RCAN2, KHSRP, TCEAL5, MORF4L1, CHD2, MFAP3L, RUNDC1, RAF1, TRUB1, SRSF9, PRPS1, MISP3, NDUFAF2, GOPC, LSM3, RBBP6, FBXO16, NEUROD2, KLF7, MAP2K6, BBIP1, BICD2, FARP2, SMIM10L1, MCM3AP, RPL31, LSM7, ACTN4, HSPA4, RPAIN, SPTSSB, ZDHHC20, AMN1, NAALAD2, AKAP13, SUMO2, DUSP16, RAD23B, DENND11, PCLO, TXNDC16, CAPZA1, COX4I1, NMRK1, MDM4, SMIM8, UPF1, GDAP1, NIM1K, CD83, ZDHHC5, GRIN2B, CUL3, GTF3C4, STAM2, PTPN5, JAKMIP1, UBXN6, TMED8, SGSM1, ASIC2, ASPH, SETBP1, FEZ2, CEP20, METTL15, UPF2, PLEKHA8, TRMT112, SEPTIN7, TPMT, PPP2R1A, PPP1CB, MAGI3, GNAI3, MTRF1L, CCDC186, TUBA1A, FKBP1A, CDC123, DCLK1, NSA2, APLP2, WDR70, IGSF8, FYRD1, CD63, HDHD2, CCDC12, SERF2, CIAO2B, SYNGR3, ANO4, CLSTN2, COX7B, PPP1R1B, MACROD2, MARF1, STRBP, MPC2, ACAT1, HS6ST3, RPS11, TFG, GIPC2, PPP1R3F, DDX55, MIPEP, UGGT1, ANAPC13, PAM, ATP2B4, ARMC9, C2CD2L, KCNH1, RPS4X, NRIP1, SSU72, GCC2, KATNB1, BLOC1S2, MGAT4A, BRI3BP, HS3ST5, TDP2, PRSS3, FAM171B, FBXO42, TXNRD1, NDUFA6, ZNF155, ANXA11, ATP9A, DMAC2L, DDAH1, FADS3, CCDC138, SLC38A6, RDH14, ZNF577, TNPO3, ZNF644, SMIM26, CRYAB, CLCN7, SNX2, MAPK1IP1L, EIF4A1, RC3H1, NECAP1, WDR13, SLC1A2, ITGB3BP, PTPRN2, RPS25, MAPK8IP1, TIMM17A, CLCN4, ARHGAP44, ANAPC5, ICE1, PIANP, NUDT4, ZNF706, SSX2IP, PPP2R3A, GET1, CHM, SRSF5, PNRC2, CCDC93, SMIM14, GGA2, PFDN1, ARL15, FKBP8, CACNA1A, BMPER, GNPDA2, RPS3, WWC2, RALYL, ANKS1B, SIVA1, CPLX2, PIP4P2, ELOA, NUMA1, TMEM70, GPATCH11, CDV3, UBE2M, RNF149, ERGIC1, ASAH1, ENY2, EEFSEC, KCTD16, DYNC1I2, SUPV3L1, SPATS2L, ATP5F1E, SRPK2, SUN1, UBE2N, PRKCI, NRCAM, NOLC1, GTPBP4, ONECUT2, COA5, MTF2, CAMK1G, FRMPD4, HIGD1A, PANK2, ACADM, SRSF6, BLTP3B, GLRB, KANTR, FASTK, CCT3, DNAJC13, SNAPC3, GPR137C, CBLN4, ACOT8, CADM2, VPS13B, WASF3, ARL6, SLC8A1, ANKRD28, PLEKHH1, ACTN2, RARB, CETN2, HPRT1, TBC1D30, MAPK8IP3, SUPT16H, AP1S1, AP1M1, GUK1, GTF2H1, ATCAY, KGD4, CREG1, NDUFB8, BSN, KHDRBS2, MFSD6, SHROOM2, PSMC6, LRFN5, IL6ST, WSCD2, SND1, MTMR12, TNPO2, CPSF6, POR, QRICH1, ZFP14, PTBP2, NDUFA7, NRG1, GPR155, STAU2, LIFR, TCF4, VMA22, RPL10A, RNF8, INAFM1, CADM1, HSDL2, PCMT1, CSMD3, DYNLL1, KBTBD2, PFN2, SNCA, OSTM1, EDF1, CALCRL, IL1RAPL1, ATP11B, CAMLG, DNAJA3, UQCRQ, C19orf25, STMN4, USP25, CARMIL2, LGALSL, HSPA5, AGO2, KCNQ2, SEC22B, NCALD, APPBP2, KCNT1, MAP3K4, GLRX2, INPP1, LYST, BEX1, MARCHF1, ADD3, PARVB, TSC22D3, PLCL1, SLC2A13, ACTR6, ADGRV1, YTHDC1, FBXW2, ATP6V1G2, SGCB, GAS2L1, PIKFYVE, MIER1, LRRC8D, VPS8, MARK3, HNRNPA3, XPNPEP3, POLE3, PSMA4, CFL2, PPM1K, VPS54, PFDN4, WASF1, BCAT1, HLTF, C8orf33, MED19, NRXN1, PDCD5, SCCPDH, RPL39, ACYP2, CRTAP, KXD1, AFF3, WTAP, ST6GALNAC5, PPIL6, UBTF, PDE4DIP, WAPL, FAM135B, TOMM20, SYNJ2BP, IFTAP, PHLPP1, SAE1, LRIF1, MTSS1, TTL, TENT4A, FDFT1, PTP4A2, FBXW11, PRDM4, SPCS3, HMGCS1, CDIP1, CGREF1, CD164, SPOP, MAPK8, NAT14, NKAIN2, OPCML, GLRA3, GNG3, C14orf132, TMOD2, H1-10, BUB3, CEP112, TMEM232, B3GALNT2, LYRM4, ST3GAL6, ATF6, DICER1, PACSIN2, ELAC2, GPM6B, SRCIN1, ARHGEF10, COX20, ME1, RNASEH2C, GSTM3, KIF3B, LRPPRC, PITPNB, USP22, IDH3A, PIGG, FBXL17, APPL1, ST7, THOC2, ZNF793, PSMB1, DENND3, OSBPL3, PCGF5, KCNB2, RBIS, OXR1, DHCR24, THEM6, RNASEK, NREP, RTN4, NCOA2, SUMO3, DDX10, RPL18, JDP2, SNX17, ZNF84, PTH2R, KIAA0319L, ACSL6, IFI6, C17orf75, ZNF831, DDN, TMEFF1, GTF2F1, SLC2A3, CCNL2, NETO1, SNX3, RAD21, SEC11C, CCDC106, CRPPA, GON4L, TBC1D12, SMARCAD1, KANSL3, DOCK3, CDYL, RPUSD3, RUVBL2, NUDCD1, WASHC4, PLXDC2, MPHOSPH10, TMCO1, TSEN2, PTGDS, IVNS1ABP, TSC22D2, EVI5L, MICU2, CDK17, ORC4, H1-0, SMYD4, SOD1, TTI1, ENO1, EPB41L3, XKR6, LRP1, DNAJC5, PTPRT, SORCS3, PDXK, MDGA2, NDUFAF7, KPNA5, GTF3C1, ACADVL, FNBP1, DOC2A, RPLP0, DUSP26, ZMAT3, SFPQ, PAK1, GTF2F2, PRR13, PRKAR1B, LDHB, KCNIP3, DVL1, TMEM127, SCAPER, UBLCP1, RNF187, ING5, CAMK2B, GABARAP, SH3GL2, ARMC2, ARMC10, PRMT8, CLPX, PIN1, PCDH19, ZCCHC17, TBPL1, KCTD3, FAM193A, THUMPD3, SNX10, RAB28, PSMA5, HECW2, AURKAIP1, TM9SF4, OTUB1, MAPK10, HINT1, ALS2, RIMS2, UBE2E3, MTCH2, TMED7, SH3BGRL, FRAS1, RAPGEF5, PRKAB1, STK3, INTS2, SACS, BTG1, GPR162, TMEM14B, SPIDR, GRID2, SPPL2A, DRC4, CTNNA2, RBM26, MNAT1, MTCL2, KCNIP4, TCHP, CIB1, ROCK1, PINK1, TMEM68, HNRNPH3, TRAPPC11, FUT9, UBB, SUPT6H, EPN1, FAM171A2, C1orf216, SPTBN4, FBLL1, CRNKL1, KCNMB4, AHI1, RAPGEF6, SYMPK, RNF111, TAF4B, RNF213, TET3, BCL7A, CNOT8, RHBDD2, PRRT1, ATG5, ZNF267, MCHR2, ARHGAP35, XPR1, DNMT1, MAZ, AKAP5, KCNQ5, LHFPL6, ZFR, PTPRA, CLNS1A, RBM33, FBXL15, ST13, LINGO1, TUBG2, CCDC88A, AZIN1, SEMA6A, CISD2, CAB39, EIF5A2, DDA1, FYTTD1, B4GALT5, DGKI, ZNF322, SH3D19, HMGN2, C1orf52, NIPSNAP2, RPL9, APC, LAMP2, TAFA2, GRK3, TAF2, RPLP2, GPR85, ZMIZ1, USP46, CDK16, HDDC2, ZFYVE21, RNPS1, CACNA2D1, FAM120B, NBEA, NDUFA5, ADGRB2, RPL4, NHP2, MTNAP1, PPP1R12B, SERBP1, CIT, DSCAM, GIGYF1, MYH10, SLC35F3, PDHB, LRRFIP2, FYN, CSNK1A1, ELOB, LONRF1, TEF, DENND2B, STXBP5L, ADK, SAT1, THOC3, TMEM209, SEMA3A, ATP5MG, NFAT5, PPP2CB, TRIM36, OCRL, NALCN, SPMIP6, DNAJB9, GDAP2, XPOT, CNTN4, CFAP298, KIRREL3, ZSCAN18, CEP68, MICOS10, FAM13A, PSMB5, PPP2R5D, FOXJ3, RPL27, SLC35B1, LASP1, GRIA3, COPG1, UBE2R2, ACTG1, PIGP, SKA2, AGPAT4, TMEM47, CYCS, RASA2, STIM1, SESN1, RPL12, UBXN4, GOLGB1, SEPTIN11, CPNE9, ADSS2, RUNDC3A, NUP54, NRG3, CDO1, TCERG1, TOP3A, CAPZB, TUBB4B, SH3PXD2A, LRRC37A3, SDHAF2, FAM91A1, SH3BGRL3, GPX4, PIK3R3, FAM13C, ST6GALNAC3, ROBO1, LPCAT4, SIPA1L1, RNF150, SLC25A4, AEBP2, MTHFD2L, SUPT5H, TPI1, MTARC2, POC5, COLGALT2, NME2, NCOA5, EPB41L4B, SSBP1, GNS, MED31, TRANK1, MTPN, PRKAA2, CREBL2, KCTD13, GTF2B, MLF2, ARHGAP18, ATAD1, ERC2, NBR1, SORBS2, ANXA7, LANCL2, HMGCLL1, JUND, ACADSB, RNF41, MANEAL, CNST, GID8, COX6A1, AKAP7, ZNF248, ZNF280D, WDR83OS, RNF167, SCFD1, TRHDE, MTCL3, SLC39A9, RPA1, ASTN2, RWDD4, UBL3, CHD3, NGDN, MAPK8IP2, RPL15, NMT1, EMC6, NPAS2, RPL3, ATP6AP1, HADHB, NUCB2, PKP4, NECTIN1, GALNT9, MBTPS2, VWA8, OSBPL6, MMD, NEFH, SEC24A, TANGO2, RPL36A, EIF1, FTCDNL1, CYP46A1, EIF2B5, MRPS16, SLC4A3, ANKRD33B, MAPK1, INTS3, PACSIN1, TAFA5, TRNAU1AP, TRA2A, TJP1, SMYD3, TTC14, VPS51, TMEM9B, CCND2, GOLPH3, CHMP3, BCAP31, ITGAV, N4BP2L2, ARPC1A, FHIP2B, TTC9B, HNRNPH2, AFTPH, DYNC1I1, ARHGEF28, TSHZ3, MYL6, DIP2A, BSCL2, GLUD1, PSMD7, CBX6, EEPD1, PRKRIP1, KCNH7, ADGRB3, SLC22A15, ACBD6, TBK1, SRPRA, NCOR1, WIPF2, FAM153A, TASOR, MECP2, UQCC1, CKMT1A, IQGAP1, SCN2B, GAPVD1, MAP2K1, MPRIP, LGI1, IDH3G, EDEM3, MYADM, NEGR1, CACNA2D3, YY1, RPS27A, CDC34, TOM1L1, GRM5, GSAP, PDS5B, RYR2, C12orf76, BRI3, UBE2Z, CNTN2, PCMTD2, ATRNL1, PCSK1N, SKP1, JAZF1, KCNMA1, RPS21, ARL6IP1, DPYSL2, UBFD1, LGI3, HNRNPL, ANKRD13A, PSMD10, PIP5K1B, FOXK2, GABARAPL1, MAP2K2, VRK1, SOS1, EXOC4, SRPK1, RBM25, BCL2L13, PER3, PODXL2, CDC40, KANSL1L, SLMAP, TMED2, UBXN1, C6orf136, NOL9, NCS1, DSTN, RPS4Y1, DYNC2H1, BRD10, ITPK1, KIF5A, ACTB, TOR1AIP2, CACNG8, PTK2, OPHN1, TLCD4, RMP64, NOL8, GAB1, ATP6V0E2, PPP1CC, RIT2, SBF2, RBFOX1, FNIP1, TUBB4A, DPM2, MTX2, TM2D3, BTRC, SMC3, CAPRIN1, ATF6B, BAG4, NDUFAF4, SNAPC4, KAZN, ARHGAP32, ORMDL1, SLC39A7, ARAP2, MROH1, BRIX1, RGL1, SNRK, GNA11, CSNK1D, USP48, YPEL5, SELENOM, PCNT, XYLT2, CCDC85B, ANO6, BOD1L1, ACVR2A, INTS12, ZHX1, HMGCR, ARL3, TCTN1, MBNL1, TEX264, GGA1, FNDC5, COX6C, OGFRL1, SMAP1, PXK, EIF4G1, ULK2, SFXN1, TBC1D19, JADE2, ADAM9, SULT4A1, PSMA6, LRRFIP1, OLFM3, H2AZ1, PARM1, C17orf58, ITPR2, PARG, HDGFL3, MAPKAPK5, JMY, JTB, KLHL42, ACOT7, PSMG4, NEFM, GABRG3, PTMA, GLS, QDPR, XRRA1, ATP5MF, GMFB, RPS16, TMEM132D, ARHGAP12, CLU, TMEM134, PCNX2, CCT2, RALGPS2, ARL10, CDH18, ATP5F1A, HACD2, STK38L, CAMTA1, SMIM12, WIPI2, CMAS, IP6K2, NPEPPS, SYNPO, CACHD1, NDUFV3, IQCK, TUFM, SELENOS, SLC44A5, AHDC1, NAPG, TESPA1, DOCK9, NRDC, WDR7, HUS1, GPATCH8, STX7, RTL8C, HSP90B1, CADPS, NFE2L1, HDLBP, SMDT1, MAPKAP1, C1D, SORBS1, HERC6, WNK1, COPS7A, PPP2R5B, SIN3B, EEF2K, UGGT2, FAM89B, ILDR2, MKNK1, SULT1A1, RABL6, ATMIN, H3-3B, CHMP4B, EGLN2, TBC1D5, HK1, TRMT10C, CATSPER2, PRP4K, SEL1L, SPPL3, RABEP1, WDR12, TRPS1, ARMH4, TCTA, NKIRAS1, ZNF704, PRKN, C9orf78, CLCN6, TECPR2, SLC7A6, RNF38, SEMA4D, CCDC34, PDE4B, MAP2, RBSN, RPL23A, EPC1, ABHD8, HNRNPUL2, DMAC1, MTERF1, ZNF680, SPTBN2, ARSG, FIG4, GRIK2, VXN, TAF13, STAT4, TMEM130, LRRTM2, DPP10, P4HTM, DSCAML1, TUBB, LMTK1, RNF14, PCNX4, PTPRJ, RNH1, RPS29, MED15, TCEAL1, NLN, RSPRY1, RTCB, BROX, LRRK1, FAR2, ENOX1, RPL24, ENPP4, NICOL1, KYAT3, CAMK1D, GNPTAB, CHMP1B, ZNF776, GALNT16, PNMA8B, KAT2A, ERMP1, TP53BP1, ANAPC4, ZFYVE28, SPAST, DYNLL2, NLGN4Y, BNIP3, TMEM242, EEF1D, CCDC149, PWWP3A, RPL13, DNAAF11, ZBTB35, COL6A1, GTF2H2, FAM162A, COPS6, DBNDD1, SEC16A, MEGF9, FAM204A, HTT, YPEL3, GFRA2, EIF4H, TBC1D1, MEAF6, UMAD1, HACL1, EIF4G3, CNTNAP2, C2orf80, TMEM167A, CEBPG, BAZ2B, CASKIN1, MAP2K4, MAP3K13, VCF1, MTR, RPS15, RESF1, RAB11FIP4, MRPL55, NDRG1, GRID1, OAT, PDE7B, ELAVL1, CYFIP2, KMT2C, DGCR6, GLRX3, ALDH6A1, ARL16, NDUFB2, PA2G4, FAM133A, WBP4, DCX, STAMBPL1, CTXN1, DVL3, JMJD1C, DPM1, CRACDL, STARD9, NKTR, THAP5, YLPM1, UBE2K, MAGED1, SNX14, COX7C, MSANTD3, PLPPR4, GOLT1B, HNRNPA1, RHEB, SNX12, GKAP1, PREP, CADPS2, FBXW7, TAPT1, FSTL4, ZNF506, MAGED2, SAXO6, ARV1, SMARCD3, FAM177A1, NDUFB10, PSMA7, ACTR10, MACIR, CDYL2, PKM, ERH, PELI3, ZNF540, RPRD2, CSNK2A1, ARL8B, PLRG1, TADA2A, KALRN, TADA3, ASCC3, PPP3CC, DPP6, MRPL34, ENOPH1, GLCE, PPIB, RACK1, SAR1B, UQCRC1, TAFA1, GLOD4, SYT11, TMOD1, SLC9B2, EXOC7, TIAM1, RHOBTB1, SMU1, NDUFA13, RGS7, SESTD1, NUDT9, DLGAP1, TAX1BP1, DPYD, YWHAH, RPTOR, SPRYD3, SLIT1, BEX3, PGK1, ARPC3, MMP24OS, WDR20, CELSR2, NCBP2AS2, PLBD2, IFT81, BCL7B, NUP98, FRMD4A, RBM8A, PRKCE, ADGRL2, RABAC1, SNX19, ESYT2, TAF1, SAMD8, MAPK9, GPRASP1, ZYX, GPD1L, TAF1D, NRBF2, IREB2, MICOS13, SCARB2, STK32C, ARMCX3, SLC38A1, COX11, EEA1, SLIT2, PEG10, COA6, SMCHD1, TMEM43, TPBG, TFAM, PLEKHA3, ATE1, TPM4, DNAI7, COX8A, PRR7, TCP1, MYDGF, NGRN, NGEF, PLCG2, FAM199X, NRXN3, YIPF3, BICDL1, PSIP1, COG6, UBC, SLC6A7, PPP2R5E, KCTD2, FGF13, CSMD1, RAB3GAP1, THRA, RSL24D1, TAF3, UBXN7, TTC3, BLOC1S4, SPIN1, NFIC, ARNT2, EXOSC6, SF3B6, RPL32, CDKN1B, TRAPPC1, ROGDI, ZNF770, TECPR1, RAB8B, LRP1B, HSP90AA1, USP12, ZCRB1, CEP44, POLR2A, FKBP5, BIN1, CNDP2, ATXN7, CDK5R2, SYNC, MAST2, KIAA0232, TCEAL6, TSC2, SNTG1, MAGI2, RAPGEF4, TSFM, ERC1, SNRNP200, ACVR1B, KLHL18, CDC27, CEBPZOS, ALKBH4, ITSN1, ADGRL1, KCNJ9, MFN2, EGFL7, UBXN2A, RPL38, FAM32A, P4HA1, PNPO, NFYC, DTNBP1, TTBK1, EIF4B, KCNJ3, RPS5, FHL1, LSM2, PANK3, SH3GLB2, MEST, HSPA13, PRKCZ, PRKG1, TMBIM6, ADCY9, CEP128, CACNG3, MZT2B, PDZRN4, WDR47, OSBPL10, PTPRD, NDUFAF5, TOX, ZNF398, XRCC5, ESRRA, FLOT2, TGS1, AP3M2, ING3, ZYG11B, RPL21, UBA6, GRIA4, ARL1, XRN1, DUSP14, HSD11B1L, STRN, ECPAS, NDST3, PDXP, AHCTF1, CEP126, MAP7, GTF2E2, BCR, NRF1, RPL18A, EXOC6, YY1AP1, ZNF281, DBNDD2, MAGEF1, PIP4K2C, POMZP3, TBC1D22A, SLK, NAV3, ZC3H7A, MTURN, RPN2, CCNDBP1, MGAT4C, ASAP1, SYN3, TM9SF2, PRRC2C, ZNF669, RNF216, M6PR, CDH2, GTF2A2, SLC25A12, CHST10, FER, UBE2V1, FARP1, POU6F2, DDX25, DCTN3, RRAGA, BTBD7, RNPC3, NIPSNAP1, SHTN1, BRWD1, COQ10B, PTPN2, SLC25A37, UQCRFS1, ASPHD1, PWWP2A, UBE4A, KCNIP2, EIF3K, HMGXB4, COX14, GABRB2, FOXN3, ASB13, STRAP, SAMTOR, KDM7A, ID2, TENM2, LHFPL4, RPL41, CLDN12, JAM3, MYSM1, GPR135, DDX6, CDC42SE2, CUL2, RPL19, CSNK1G1, DEXI, EI24, SAR1A, ATP6V1D, PRPF38A, DPY19L1, FOXP1, UCK2, SELENON, TMEM9, ANKLE2, RPS6, NFE2L2, ZMAT4, AK1, TET1, IDI1, BBS9, GPKOW, STS, NCDN, PDPK1, CCDC14, BHLHE40, CIPC, ANKHD1, CDK6, MBLAC2, FIS1, SNCB, TDP1, TUBB3, FGF14, ARPC5, TCEAL7, TPRG1L, TRMT1, PTPN1, PAQR3, BLTP1, SPCS1, SNU13, INPP4B, ARID5B, TMEFF2, SETD5, RPS6KC1, CSRNP3, DENND6B, STX17, PSME3, ATP2C1, EIF5A, HADHA, ELAVL3, CHCHD2, SBNO1, CHMP2A, CERT1, ARID2, SGTB, USP11, CACNA1B, ZMAT2, UNC13B, IFNAR1, OPA1, SGTA, TMEM132B, MEIS2, NR2F1, MCF2L, ATG16L1, MYL12B, CDC5L, TPP2, PIK3R1, DLG2, CEP170, DPP7, KHDRBS3, NDUFA1, AGBL4, DDB1, NIPAL2, BOD1, SCAI, RPS27L, BMPR2, PTK2B, DHX29, MTMR6, TSPAN13, UNC80, MIB1, SUCLG1, GSKIP, HNRNPDL, RBM28, SYNM, SHISA4, ADIPOR2, WDR43, LRATD1, MDH1, CAPN1, AP3S2, FLRT3, CASP8AP2, PIGX, TMEM87A, TRIM23, SENP7, MMP16, VPS9D1, OAZ1, ARIH1, ARPP21, NFX1, MTPAP, BAD, DNAJC21, EIF4EBP2, MRPL39, MACF1, CHP1, PPP1R11, BCAS3, CARNMT1, CALR, TTBK2, TAF9, ADCY3, RBPJ, TRIO, SLC41A3, PNN, SNRNP70, PTPRK, SKIC3, TMTC2, DENND1A, ZBTB40, TMF1, KTN1, ADAM10, CYC1, IGSF10, FLVCR1, SERPINF1, TEX2, POLR1A, WDPCP, AP3B2, FOXG1, TMEM25, EIF3A, TMEM222, NDUFA12, TMEM147, MRPS35, SYT13, COG4, VDAC3, TARBP1, TMEM183A, NT5DC3, TNRC6B, RAMP1, PUM1, TSLIG3C, LZIC, BAALC, PDE7A, DLG1, SELENOK, TUBE1, CBLN2, NSD1, HDAC4, YIPF4, PPP3CB, SPOCK2, PEBP4, ZXDC, SLC3A2, LUZP1, ITSN2, TMED9, CSMD2, LRRC47, MOSMO, DGKZ, MRPL18, MYO5A, PNPT1, BABAM2, EZH1, FMNL2, DGKA, TTC5, TBCA, COG3, SLC9A9, PACS1, RMDN3, NOVA1, KIFBP, PEX19, SPOCK1, DIP2C, PNMA3, SCO1, PGAP1, COPS9, EAPP, CREBZF, CLOCK, LSM14A, SLC6A17, KMT2D, TK2, LSM14B, MLLT10, AMFR, TOR1AIP1, NELL2, ARL2, QSER1, SAMD12, SEC24B, NALF1, PDCD6, RUNDC3B, TTC9C, PIP4P1, RTN1, WASHC1, EIF2A, PKNOX2, THADA, DGKE, PDZD2, BORCS7, KIAA1549, MSRA, MTUS2, FAM169A, MED1, ST6GALNAC6, NRBP1, BSG, ATP6V1C1, METTL9, RGS6, C1QBP, RPS13, PHF3, PDIK1L, KCNC2, EIF5B, CIRBP, SNRPC, MTAP, SKI, SLC39A3, NCOA1, MAP3K7, SATB2, ZNF428, COPRS, DNAJC7, STAU1, CRIM1, WDR45B, TRAPPC2, PTPN13, SMC6, USB1, UVRAG, SLU7, PWP1, NIN, DGKB, SNW1, BLTP2, CCDC47, NBN, SIL1, SF3A3, DCBLD2, THUMPD1, GRB2, VPS4A, SEPTIN9, ITFG2, HGS, DCC, CDH12, COP1, ZFAND5, TRIM33, LMO3, FOCAD, PDXDC1, NCEH1, SEMA7A, EMC3, FZD3, CLPTM1, NEFL, ITCH, TMEM132C, USP8, PRDX1, OTUD7A, DERL1, TKT, CNTNAP5, HRAS, PTPRN, LYRM9, GALK2, USP14, GANAB, CTNNBL1, PRICKLE2, CCM2, LYPLA1, GRM3, INIP, DOCK2, PJA2, CEMIP2, SMARCA5, SPTAN1, ACLY, CNP, SEMA5B, WDR48, ZNF365, CACNA1C, LYSMD2, ZER1, RAB11FIP5, UBE2J1, MTMR9, PRPF6, TACC2, MCTP1, KIAA0408, GGNBP2, SHISA6, C4orf50, UQCRB

Column: pnas.2300052120.sd14.xlsx-Neu_L4_I-GeneId
Caption: Dataset S14 (XLSX)  Click here for additional data file
Genes (86): GRIN3A, CLVS2, ETV5, TMEM63C, HMGCLL1, RNF144A, ADD2, PLEKHA1, RNF150, MCTP1, CDH11, ETV1, UBAC2, HSPA12A, GPC6, HS3ST4, RPS6KA5, CDHR3, SLIT3, DOK6, UST, CNKSR2, CADPS2, KANSL1, BNIP3L, PDS5B, DGKG, PTPRT, RHBDL3, SORT1, XKR4, ZFPM2, SLC1A2, GOLGA8B, SNTG2, OTOGL, CDH22, KCNT2, HOMER1, SPRED2, PLCG2, PHLDB2, CNTNAP5, UPF3A, CALM1, MYRIP, PIK3CA, BCL2, RTN1, INPP4A, CACNA1C, SYN3, DCC, LUC7L2, KSR2, BRINP3, SPRED1, FRY, NECAB1, IL1RAPL2, MTCL1, SCAI, ZEB2, STAT4, GDAP1, NIPAL2, PRKAR2B, R3HDM2, FSTL5, RBMS3, GALNT11, PDE10A, MYT1L, BAALC, RBFOX3, KCND2, PPP2R2C, WSB1, MGAT4C, SIK3, TSPAN5, ARL17B, POLR2J3, MAP4K3, TAFA2, OGFRL1

Column: pnas.2300052120.sd14.xlsx-Neu_L4_II-GeneId
Caption: Dataset S14 (XLSX)  Click here for additional data file
Genes (56): GLDN, NIPAL2, CNTN1, RPS6KA2, TMEM179, ETV5, BABAM2, FRAS1, RHBDL3, WSB1, STX1A, UPF3A, ARL17B, PDE10A, PTPRT, MAP1LC3A, MYRIP, CALM1, PLCG2, POLR2J3, PLEKHA1, GRK3, RPS6KA5, BNIP3L, HOMER1, GALNT14, R3HDM2, NECAB1, ASIC2, ROBO2, XYLT1, LUC7L2, NELL1, CADPS2, MCTP1, TMEM59L, FBXW7, ERC2, SEMA3A, UST, SLC1A2, SPRED2, XKR4, PTPRK, MGAT4C, PHACTR1, KANSL1, SPRED1, ATP8A2, CACNA2D3, THSD7A, CDHR3, CCPG1, PTMA, GOLGA8B, SORT1

Column: pnas.2300052120.sd14.xlsx-Microglia-GeneId
Caption: Dataset S14 (XLSX)  Click here for additional data file
Genes (331): FLVCR2, TLR2, FBXL5, SSH2, ALOX5, SUMF1, SNX29, LYVE1, NR3C2, ERC2, PGCKA1, FOS, ASTN1, RASAL2, ATP7A, GAS7, AUTS2, STK3, CD83, DSE, TBC1D14, DST, ACER3, SCFD2, DPYD, RNF149, MINDY2, GLIS3, WLS, SELPLG, TRERF1, PRRC2C, GAL3ST4, TPRG1, PTPN14, PLAT, AP1B1, PARP14, TENT2, NPAS3, CYTH4, TRPM3, RAPH1, SH3BGRL, CD81, DHRS9, TMEM131L, IFI16, LYST, ATP2B4, SNX18, TRPM2, ARMH3, MAP3K8, HAMP, STK10, ANKH, C11orf65, TGFBR1, MAP4K4, CACNB4, SMURF2, SPRED1, PCNX1, HSPA1B, JUN, CIITA, NAMPT, TYMP, GOLGA4, CD163, ZNF804A, TANC1, RNASET2, HS3ST1, ARMH4, KCTD7, ARHGAP22, JAK3, MERTK, MS4A6A, AFF3, IGF2R, DUSP1, LGMN, PLD4, PIM1, MX1, DAAM1, B3GNT5, IKZF2, SLC35G2, TUT7, PHC2, CLEC9A, ANKS1A, KIRREL3, PAQR8, CPED1, EPB41L3, SP110, LARGE1, P2RY13, ANK2, FRMD4A, IFI44L, H3-3B, GPR34, FAM177B, UGGT2, CSNK1E, BICRAL, B4GALT5, ETV6, RUBCNL, TMEM163, SRRM2, VMP1, OSBPL6, ABCA1, ZFP36L2, P4HA1, MARCHF1, PHACTR1, MAP3K5, ZNF710, CD14, TLR4, AGTPBP1, OGA, SHOC1, ITPR1, RYR1, BRINP2, LIMK2, FMNL2, SOCS6, GPR65, PTPN1, PDK1, MAP7, PLD1, HNRNPDL, EEPD1, ABCG2, BACH1, MAMDC2, CABLES1, FMN1, FAM20A, DLEU7, IFNGR1, RPS24, ANKRD22, SLC1A2, BMP2K, HRH1, MMP24OS, NCK2, LAP3, DENND3, ARHGAP26, MED12L, ITGAM, ITM2B, WASHC4, PCNX2, SAMSN1, SRGAP2B, ALPK1, RUNX1, NUFIP2, STON2, ITGAX, PTPRC, KHDRBS3, SLC7A8, CD84, IFI44, P3H2, IL4R, SFMBT2, NXN, ZFHX3, TNFRSF21, ALCAM, MCF2L2, TBC1D4, PFKFB3, SIPA1L2, SLC23A2, NLRP1, ANKRD44, DCAF6, SMYD3, MRC1, MSI2, CHN2, VSIR, SGK1, FKBP5, RGS10, POU2F2, GLIPR1, TBC1D8, RIN2, ADGRE2, SUSD3, BNC2, F13A1, ZNRF2, SAMTOR, SPTLC3, SH2B3, IGSF6, HSPA1A, OSBPL11, PDE9A, PIP5K1B, IL3RA, COP1, ACSL1, SHROOM3, PDE4B, SORL1, ITGB5, TRIM13, PARP9, APOE, ARL5A, RASSF4, HPGDS, NRIP1, BLNK, DIP2A, TUT4, CX3CR1, DSCAM, PTPN2, ERBIN, GK, KIF26B, OPRM1, NECTIN3, PRDM11, RERE, OTULINL, SPATA6, DOCK5, CST3, PLSCR1, LRRC4C, MGAT4A, FAM110B, ANKUB1, IL21R, CELF2, SCIN, FMNL3, RNF125, PMEPA1, A2M, PARVG, FAM13A, IL15, SP100, PID1, ARHGAP17, ZC3HAV1, ADAM10, BNIP3L, ATP8B1, APPL2, DOCK4, FYB1, STRBP, SRGAP2C, XAF1, CSF2RA, CUL1, SLC11A1, CPEB4, ITPR2, GRK3, LRMDA, MAF, NSD3, SRGAP1, RNF144B, PRKN, CCDC144A, LY96, PPA1, SIGLEC1, TIAM1, GPCPD1, CCSER2, BABAM2, P2RY12, GUCY1A1, CCDC50, TBC1D2B, TNFAIP2, PPARD, LRRK2, NAV2, C3, LPAR1, VPS35L, SRSF7, CHST11, RAB11A, GCNT2, GLCE, SLA, ATP11A, DEPTOR, ZZZ3, MGLL, MSR1, CTBP2, ADAP2, C12orf75, DISC1, OLR1, CAPZB, SH3RF3, HTRA1, MBP, IL6ST, CDH23

Column: pnas.2300052120.sd14.xlsx-MOL-GeneId
Caption: Dataset S14 (XLSX)  Click here for additional data file
Genes (262): SLC35F1, VPS35L, ABHD2, PDE1A, LDLRAD3, SETD7, TASOR, LRRTM4, ANK2, EEF1AKMT2, SLC5A11, ANKHD1, SYNE1, ATF7, FOXN2, DOP1A, SNRNP70, COP1, PLEKHH2, PCSK6, NECAB1, LUC7L2, DPYSL5, SGCZ, ZNF365, CLU, DCAF8, STPG2, MRPS28, CHN2, LRRC63, RO60, MTAP, ITGB8, MET, TOGARAM1, KCNAB1, APOD, CPE, DPYD, ETV5, CST3, OTUD7A, SPATA13, NPHP3, ARL17B, EGLN3, RANBP17, STX16, PLCG2, ROBO2, SLIT2, ITPRID2, SPART, SVEP1, MRTFA, MAN2A1, SLC1A3, GPHN, CLDN11, MACROD2, ADARB2, CNTNAP2, PTPN11, FAM53B, PARD3, ZFYVE16, AFDN, SARNP, RYR2, DIPK1A, PPP3R1, BRMS1L, ERBIN, MDGA2, DIPK2A, RABGEF1, CRYAB, ABTB2, FUT9, CRYBG3, CTNNA2, SLC1A2, TAFA4, POLR2J3, PLCL1, POLR2F, PRRG1, INSYN2B, PITPNC1, EML1, PTPRZ1, OPCML, ZNF652, ECPAS, ST3GAL6, BMERB1, NRG3, PLAAT3, MAGEC3, NAV3, PACC1, WHRN, DBNDD2, ZZZ3, SELENOP, TASOR2, RAPGEF6, SAMHD1, ZNF708, ITPR2, SPARCL1, HHATL, RBM27, CACNB2, TACC1, GPM6A, FTL, CNTN3, IQCK, PTPRM, SEPTIN2, TMEM144, RPL41, SEPTIN10, ADAM12, CERCAM, APOE, SEPTIN8, SREBF1, RETREG1, TMEM14B, TVP23C, RNASE1, SLC25A48, ADAMTS18, ATP8A1, CERT1, SOX5, RESF1, CNDP1, SPECC1L, KLF9, PREX2, AOPEP, TNS1, SAMD4B, CKB, RASGRF2, RBAK-RBAKDN, CPOX, ESRRG, XYLT1, LRP2, KAT2B, LSAMP, KIRREL3, L3MBTL4, CTNNA3, DIPK1C, MAP2, PPP4R2, DLGAP1, ZBTB16, TMEM132C, LRRC1, RAB30, FAM107B, FCHSD2, FNIP1, LRRC8D, ABCG1, PRKN, GAPDH, FIP1L1, TIMM23B, BCL2, ACAD11, IFT80, HS3ST5, DIPK2B, HSP90AB1, LRRC4C, PLCB1, GPR75-ASB3, CAPN3, RFFL, ADGRL3, GRIN2A, TRIM59, HEATR5A, GPC5, TMEFF1, GLDN, LGR5, ELAPOR2, ARPP21, SLCO1A2, BABAM2, LRRC8B, FGF14, NAALAD2, HSD17B3, SCG3, ZFPM2, DMAC2L, ITGA2, SEPTIN4, FGF12, ADIPOR2, EFHD1, LRP1B, KLHL3, PTGDS, NALF1, ASB3, LHFPL3, NFIB, FMN2, PWWP3A, JAK1, CSMD1, ATXN1, CHD1L, SMOC1, PALM2AKAP2, RELCH, ANLN, IKZF2, SNX29, EVA1C, TAFA5, PRKX, FAM171B, TPTEP2-CSNK1E, GPR158, FTH1, MAML2, SUMF1, SEPTIN7, SLC4A8, GRIA2, ZDHHC11B, FKBP5, ADGRV1, ZDHHC20, SPOCK1, ERBB4, ATP6V0C, SRPRB, CDRT4, DENND11, GRIK2, NSD3, KCNMB4, NRXN1, CSMD3, SGK1, SH3TC2, GCNT1, PDK4, PAQR8

Column: pnas.2300052120.sd14.xlsx-Inh-VIP-GeneId
Caption: Dataset S14 (XLSX)  Click here for additional data file
Genes (77): TNKS, REDIC1, TAC3, PHF3, RPL41, ATP1B1, CRLF3, CRH, SHISA8, TMEM14B, SYN3, LRRC7, MAK, CNR1, SLC1A2, THY1, AGBL4, SRSF5, FXYD6, RABGEF1, ETV5, PDE10A, CPE, CXCL14, MRTFA, LUC7L2, NBEA, RAB11A, LANCL1, BEX3, ATP6V0E2, RPS28, CCNH, PLCG2, OLFM1, RPL13, CALY, SARAF, TSPAN7, LCORL, KIF26B, SEZ6L2, CCK, ATP6V0C, RPS27, TMEM59L, SEC62, RPL32, SPOCK1, RPS25, SCG2, VIP, CDH18, CALM2, CLU, APOE, ASB3, OSBPL8, WSB1, ZNF544, ITM2B, SYNE1, POLR2J3, ANKRD30BL, KCNJ3, SNAP91, SEPTIN7, ERBB4, BICC1, METAP1D, VGF, SEMA6D, TMEM232, SLC60A2, SEM1, GOLGA8B, PWWP3A

Column: pnas.2300052120.sd14.xlsx-Inh-SV2C_I-GeneId
Caption: Dataset S14 (XLSX)  Click here for additional data file
Genes (57): TRPC3, SOX5, SPOCK1, POLR2J3, RPS27, RPL41, SORCS1, ASTN2, SLC6A1, OPHN1, GRK3, MBP, WWP1, SLIT2, TTN, PLCB1, FGF13, NCKAP5, SCG2, CNTN4, GABRB2, RYR3, MEGF11, CALY, ADAMTSL3, NTNG1, CXCL14, ATP8A1, RGS6, UNC13C, CDH18, ADRA1B, CDH12, GOLGA8B, PLCXD3, PLD5, SRSF5, ADD3, MAP3K5, SHISA9, SH3GL3, STXBP5L, ATP6V0C, NFIA, SYN2, PRKACB, GRIP1, SARAF, LRRC7, PLCG2, FRY, SYT1, EYA4, LUC7L3, ZBTB20, TAFA1, SPRED2

Column: pnas.2300052120.sd14.xlsx-Inh-SV2C_II-GeneId
Caption: Dataset S14 (XLSX)  Click here for additional data file
Genes (15): ZBTB16, SAMD5, RASGRF2, AKAP6, OPRM1, NRG1, TAC1, PREX2, PLCG2, RND3, ANKRD55, ARHGAP6, RXFP1, ARL17B, SMYD3

Column: pnas.2300052120.sd14.xlsx-Inh-SST-GeneId
Caption: Dataset S14 (XLSX)  Click here for additional data file
Genes (169): SOX5, SST, ALCAM, PHYHIPL, LRRTM4, RBMS3, CSMD1, SPHKAP, PTGDS, EYA4, CACNA1B, CTNNA2, KHDRBS3, BICC1, PDE8B, CSMD3, SNTG1, PLCB4, LPAR1, TRPC6, CDH12, THSD7B, CACNA2D1, PPP4R4, HDAC9, NKAIN3, ESRRG, SPRED2, DYNC2H1, ASIC2, TMEM132D, PTPRJ, FRMD4B, BPTF, FRY, LUC7L2, HDAC4, KCNB2, AGBL4, NDST4, CDC14B, SGCD, HTR1E, ANKRD12, MRTFA, EPHB6, ANKRD55, PIP5K1B, PHF20L1, CELF4, PTPRZ1, ARL17B, ENOX2, BMERB1, TMEM14B, OCA2, SPON1, SHC3, NPAS3, ADCY8, PITPNC1, FARP1, LRP8, ZMAT4, ATP1B1, ZDHHC11B, PRKG1, ANK2, KCNH7, VWC2, GRM1, AKAP9, N4BP2, RIN2, BACH1, L3MBTL4, ENOX1, RAPGEF6, PLCG2, GOLGB1, CST3, SLC24A2, RPL32, APOE, SPRED1, TRHDE, TAFA5, SEPTIN7, KCND2, SLC1A2, SSBP2, DCC, ITM2C, DIAPH2, GOLGA8B, PAM, MAN1A1, DGKG, WSB1, DOP1A, MYO5B, STXBP5L, GABRG3, KANSL1, GRM7, NETO2, NLGN1, PARD3, SNAP91, STARD9, TASOR2, POLR2J3, ITGA8, NKTR, SEMA6D, SGCZ, ITGB5, GLUL, RASGRF2, AOPEP, SEPTIN11, ZBTB20, FSTL5, RERG, LINGO2, SLIT2, BCL2, SAMD5, SUMF1, OSBPL3, SYNE1, LDLRAD4, ASTN2, ZNF536, ETV5, KHDRBS2, ASB3, MAML2, SPAG16, CUX2, ARHGAP18, RELCH, MCUB, GHR, C8orf34, EPB41L4A, GALNTL6, COL25A1, AHR, EPHA5, GALNT14, PARM1, BRINP3, ZNF124, MIA3, PTPRK, DAB1, GALNT2, CAMK1D, DIPK1A, MMP17, SLC24A4, CNTN3, PTPRE, PDE1C, TMEM132C, CCDC88A, CLMP, ITPR1

Column: pnas.2300052120.sd14.xlsx-Inh-PVALB_I-GeneId
Caption: Dataset S14 (XLSX)  Click here for additional data file
Genes (155): GPM6B, DACH1, SLC2A13, CDH18, RPTOR, CACNA2D3, CLEC16A, KITLG, FRY, MAP1LC3A, CERS6, PCDH7, HPSE2, ANKRD55, GOLGA8B, STXBP5, KIF16B, SLC35F4, MEPE, NEK7, PITPNC1, ZFPM2, IGF1, MARCKS, EFNA5, RIN2, ATP8A2, APOE, INPP4A, PEX5L, STARD9, POLR2J3, PDE10A, SYNE1, DLGAP2, RYR3, FAM110B, CST3, ITPR1, AGBL4, GNAL, GALNT13, ANKFN1, AFF3, DIAPH2, KCNIP1, SCG3, KANSL1, CDK14, PTPRN2, RASGRF2, SLC24A3, SNAP91, ALK, CACNA1C, NCALD, PLCB1, FAM13C, SEPTIN7, SPRED2, ZMYND8, FSTL5, ARL17B, ELL2, WSB1, ZBTB20, PLCXD3, MAP7, CHRM2, CIRBP, CACNA1B, ADAMTS19, MYT1L, FRMPD4, TRPM3, ETV5, RAB28, MMD2, SHC3, CNTN4, BCL2, ETS1, KLHL29, ASTN2, PCSK5, RAPGEF4, IQGAP2, LRP8, PTPRS, SORCS1, WLS, CCDC92, STXBP5L, ADCY8, PREX2, GABRG3, NLGN1, SLC1A2, SYNPR, EHBP1, CDH12, CSMD3, CUX2, TMTC2, PLCL1, SYN3, LDB2, ZNF385B, HMGCLL1, SOX5, SPRED1, IGSF21, RSPO2, RIMS1, CLMP, RPS28, ASIC2, CRLF3, LRFN5, SLC1A3, ATP2B2, PLCG2, RALGPS1, CNTN3, SLC24A2, RYR2, CAMTA1, PAM, CSMD2, PRELID2, SULF1, GALNTL6, MAST4, RUNX2, MYO16, AFF2, PTPRO, VWC2L, NRSN1, PKNOX2, NRXN1, ROBO2, SPAG16, HECW1, PCSK2, SLIT2, PKP4, INPP4B, DGKG, MRPL41, EPHA7, GPC6, PLCE1, GULP1, CPNE8

Column: pnas.2300052120.sd14.xlsx-Inh-PVALB_II-GeneId
Caption: Dataset S14 (XLSX)  Click here for additional data file
Genes (14): PLCG2, POLR2J3, GUCY1A2, PPFIBP1, RASGRF2, IQCJ-SCHIP1, ETV5, DGKG, SPRED1, CNTNAP3B, SHC3, SPRED2, WSB1, HERPUD2

Column: pnas.2300052120.sd14.xlsx-Endo-GeneId
Caption: Dataset S14 (XLSX)  Click here for additional data file
Genes (8): HSPA5, ADGRG6, SASH1, RPGR, ZFP36, IL33R, HERPUD1, CDRT4

Column: pnas.2300052120.sd14.xlsx-Astro_I-GeneId
Caption: Dataset S14 (XLSX)  Click here for additional data file
Genes (280): PELI2, CNTNAP3B, KLF9, MED12L, OXTR, FLRT2, DGKG, PKIA, TPCN1, IL1RAPL1, C3orf70, ZNF98, COL16A1, PDE8B, WASF3, CNKSR2, KCNMB2, SMAD1, ABCC9, OSBPL11, GFAP, MACF1, GAB2, RGL1, PARD3, AQP4, CHST11, SERPINA3, PHLPP1, RYR3, ARHGAP39, CDH10, NPNT, GLI3, RPS27, MTSS2, DCHS2, ADAMTS17, TRIO, PBX1, AHCYL1, HIPK3, CSPG5, PLEKHA5, DST, MAP3K14, CDH23, CKB, TANC1, WIF1, PFKFB3, CLIC4, IFI44L, FGF2, TAFA5, PARP14, CLYBL, ASPH, PRKCQ, CALN1, SLC15A2, ACSS3, PDE3A, STK3, RFX4, SEPTIN11, TUBB2B, ELL2, GADD45B, SYTL4, RASD1, CACNA1C, C1RL, BRINP3, ITPKB, ERBIN, PDE7B, TOX, PPFIA1, KCND3, TMBIM1, GLIS3, LGR6, TAFA1, SCG3, POU6F2, NKAIN2, MAOB, YBX3, MFGE8, TENM4, SFXN5, ALDH1L1, TMEM108, B4GALT5, CD44, ARHGAP24, SLC1A2, F3, HGF, IGFBP7, PIP4K2A, IRAG1, SAT1, DPYSL3, SEPTIN7, PRKG1, PGK1, GRM3, PAMR1, TMTC1, RERG, CHD9, EYA1, PIP5K1B, EPHA4, CMYA5, ARHGEF3, EFNA5, TPST1, MRTFB, ACTB, ESRRG, KCND2, ANGPTL4, VAV3, WARS1, GABRA2, STAT1, ZIC1, PTPN9, GRIK4, HS3ST5, DPYSL2, FGFR3, ABCD2, BCL6, FREM2, DLC1, TMEM184B, COL5A3, JUNB, DTNA, COLEC12, BAG3, DNM3, PSMG4, NEO1, NRP1, PTPRD, GASK1A, JAKMIP1, OSBPL3, DNAH7, ARHGAP26, BHLHE40, LUC7L3, WFDC1, SYNE1, NRXN1, HILPDA, ZFYVE28, LTBP1, ANKRD28, IMMP2L, RFTN1, OTUD7A, PARP9, B2M, SLC14A1, RNPC3, SPOCK1, PPFIA2, NTM, SGCD, PIK3C2A, CPM, KLF7, PLSCR4, FHOD3, SLC7A2, SRGAP3, NCKAP5, FRMD4A, IFI44, ENTREP1, RALGDS, NTRK3, PLCE1, DPY19L1, WDR49, ADAM12, ATP1B2, CEP85L, MFHAS1, ADGRB1, RNF19A, OLFM1, CSNK1E, PLD5, ITPKC, HPSE2, TNS1, NAV1, ARHGAP5, MYO9A, CHI3L1, C1S, RHBDL3, BRINP2, AFF1, GALNT16, CTNNA2, PDE4D, C1orf198, PLOD2, CRISPLD1, SLC39A14, DPP10, DGKZ, ETV6, FTH1, VCAN, BARD1, NAV2, TNFRSF1A, STAT3, OSMR, VEGFA, ZFP36, AGBL4, SOX9, CNN3, TNC, YTHDF1, SLC24A3, FAM184A, TNS3, HIF1A, NDRG2, TSC22D1, FADS2, ANO5, CPNE8, LRMDA, XAF1, SAMD4A, MT1X, LRIG1, SORBS1, PLEKHA6, EAF2, GPM6A, SERGEF, APOL6, FKBP5, SEL1L3, CAMK2G, PLCG2, IARS1, SON, FAM20C, PLSCR1, GAN, SYBU, IRS2, NKAIN3, GNA12, GRIA2, RHOJ, KAZN, MAPRE2, SEMA3E, ANGPT1, IL6ST, ITGB4, SLC9A9, SLC20A2, MED13L, OAF
